Paper: PMC3385985
Source: Rummagene, which extracts columns of genes from supplementary tables. Genes are given as human symbols even where the study used another organism, and not in the table's order.

Column: supp_2.7.789_TableS6.pdf-0-Ortholog; supp_2.7.789_002998SI.pdf-30-Ortholog
Caption: Supporting Information
Genes (23): CACNA1S DARS2 DDC DLG3 GRIK2 HTT KANK1 KCNA1 KIRREL3 MAPT MFN2 MRE11 MYO15A NF2 NHEJ1 PRSS12 SGSH SMC3 SMPD1 SPRED1 TAF1 TEAD1 TSPAN7
